Gene lists read by software from the paper's tables and supplementary files (Rummagene). Names were converted to human gene symbols, whatever the organism studied; row order is not kept.

Genes (178): DKK3, DCAF7, MAD1L1, RBM34, RAB3IL1, SLC18A2, TMEM163, CPOX, OXA1L, MATN3, SYT6, MCOLN3, THBS3, ITPR2, UGGT2, TPM1, RERE, CMC1, ASS1, HSPA12A, BRCC3, SYNC, RBM38, ANAPC1, PKP4, KBTBD6, NEDD1, STMN1, CA4, SMC2, PRSS56, AGPAT5, CDH1, TANK, ANKMY2, ZAP70, ABI1, FCHSD1, MT-ND2, RMND1, ADCY2, SELENON, NFATC1, ACOT7, NIPSNAP3B, CPA3, CD9, MRPL10, CPNE6, NDRG2, TUBA8, CHN1, RETREG2, PSEN1, OSTC, TUBB2B, HSBP1, CPNE2, CYB5B, B4GAT1, GLIPR2, EOGT, OSBPL6, ARHGAP45, MPPED2, ACSL6, LRRC8D, SMPD3, ACSF2, COX7A2, NPNT, SLC4A2, NAA16, RRP1B, AASS, SMG8, AP3B2, PXK, HIBADH, PDXK, C2CD2, TRIP11, ANO10, SNX19, GPD1L, MSRB2, QTRT1, PRXL2A, STRA6, CYB5R2, PTDSS1, DUT, LAMP1, ANPEP, MIMS2, MTPN, CRACD, RCN2, ADPRS, RAB38, IGF2R, ABHD6, HSD17B7, BNIP3L, NUDT1, PLBD1, PATJ, PPY, NPTX2, BPIFB1, DTNA, WNT2B, INTS11, FAH, CD82, ACP3, NOC3L, MAP7D1, SLC1A5, MSRA, VIL1, SLC25A13, CAP2, RASGRF2, SELENBP1, LSAMP, RDH10, TJP1, PLCG1, ARSD, QPRT, DCAF8, RABGAP1L, MAEA, ELAPOR1, PIP4K2C, PPP1R1B, CFHR2, IMMT, NDUFAF7, RAP1GAP, RBP1, CCN3, TMED6, MTARC1, SH2D4A, IREB2, PDZD8, EPS8L2, PPP1R3G, DHCR7, RPS25, DPP4, HSPB6, RHEB, MMP28, ITPRIP, ECHS1, HSDL1, ATP5MJ, PTPRG, ALDH4A1, NOTUM, ACSS3, USP34, ADCY3, DKK4, DTD1, NFIB, BSX, C8orf82, PSMD10, ITM2C, UCP1, GANAB, RIMS3, GAS2, EMILIN2
Column: 40364_2025_875_MOESM3_ESM.xlsx-Sheet1-Unnamed_1

Paper: PMC12752135
